Gene lists read by software from the paper's tables and supplementary files (Rummagene). Names were converted to human gene symbols, whatever the organism studied; row order is not kept.

Genes (164): COL1A1, TCF7, ZAP70, CCR8, H2BC7, CD3E, FASLG, LAMB1, COL24A1, ITK, COL9A3, CCL3, IBSP, CD3G, RAMP3, TRAF2, H2AC13, HLA-DOB, IL18RAP, H2BC14, CCR7, IL7R, CXCL3, POU2AF1, ACKR3, STAT4, PRKCQ, CD40LG, MMP9, CCL2, IFNG, PLAT, IL6, H3C14, OSMR, CXCL9, CD80, H2BC17, GATA3, CD2, MMP13, PTPRCAP, BLK, ITGAL, COL8A1, MMP1, SPIB, BIRC3, CCR3, COL4A2, TBX21, CRLF2, RUNX1, ADCY2, H2AC11, GBP5, IL12B, TNFRSF4, H2AC17, IL2RB, FCGR1A, H4C9, TNFSF10, CCL19, C3, MS4A1, CCR5, EPHA5, CXCR6, GRK5, CXCR5, LILRA4, PLAC8, XCL1, CCR2, IL23R, TLR10, RORC, PRF1, CXCR2, C1R, PAX5, CD8A, H3C15, IGLL5, HS3ST3B1, IL2, H2BC9, RUNX3, IL2RA, TAC1, PRRT2, IL18R1, TNFRSF13C, HLA-DQA2, CXCL8, POSTN, GZMK, IRF4, H3C2, IL27, TLN2, H2BC13, TNFSF11, LCK, HLA-DOA, TNFRSF18, CXCR3, FOXP3, HLA-DRA, H3C12, ITGA2B, CYFIP2, CCR4, LILRA6, LTB, TNR, COL6A3, IL7, AGT, H4C13, CXCL2, CXCL1, IL21R, IL1B, CD247, CCL5, TNFSF14, H2AC14, IL2RG, RUNX2, CD79A, IKZF3, H2BW2, SDC1, MZB1, JAK3, UBASH3A, MATN3, ITGA11, ITGB7, TRAF1, TNFSF13B, CXCL10, ITGA4, PRKCB, JCHAIN, TNFRSF17, SPP1, ITGB3, CCL17, H3C11, IL37, ITGB2, GPR17, H2AC16, CXCL12, H2BC15, CCL22, COL4A4, CLEC4C, MDK, CHRDL1, TNFRSF13B
Column: DataSheet9.xlsx-Sheet1-Gene_Symbol
Caption: Click here for additional data file

Genes (205): PCDH11X, ITGA2B, SLC1A2, RNF150, EPS8L2, C1orf167, ADGRD1, LOC101929805, PRKCB, HS6ST3, NRK, TRIM10, VIT, ZP1, KLHDC7A, SYNM, REEP1, ARVCF, SMIM38, LOXL4, SLC27A2, PKP1, FREM2, SORCS1, CNN1, AP3B2, MAL, HSPA6, ELOVL4, RELN, PRCD, AMY2B, NRAP, TAC1, TRIM7, EMP1, TNXB, WSCD1, COL17A1, PCDH8, HHATL, SYNE3, MUC16, CNTN4, MYADM, GFRA2, SPIB, CHST9, TLN2, PDXDC1, TCF21, IGLL5, KCNJ6, MAFA, FBN3, CORIN, NKD2, POLR3G, ZMYND12, MAK, ZNF540, CNGA4, ORC1, CLDN18, VSIG8, PRDM1, SLC26A7, CNTN5, KCNMB2, LARP6, OR56A1, TMC6, C5orf58, ITGB3, RRAD, TMEM237, OLFM4, PRELP, EXOC3L2, ALX4, PCSK6, PLA2G2A, AHNAK, TRIM36, AJAP1, TIMP2, DDAH2, SOX6, PCDHGA8, EMILIN3, IL2RB, VIPR1, CENPN, FLNC, PCLO, RHEX, DIXDC1, WDFY4, NOS1, TOX3, HSD3B7, TMEM272, THSD4, RHPN2, COL8A1, ASPRV1, C20orf204, KCNJ3, CYP7B1, LGR6, GALNT10, TNFSF12-TNFSF13, CABLES1, FLNB, PROX1, COL24A1, PLEKHA2, DUSP5, ADAM11, GABRB1, TNS1, FAM169A, SLC9A7, MATN3, NPC1L1, KLHL30, PKHD1L1, PAQR5, AGT, ZBTB16, RGS6, BLOC1S5, DNAH9, OXNAD1, AXL, CBR3, SOX5, CNTN6, TRIM74, HOXA10, EYA4, LOC400499, SCNN1G, GRK5, GPR17, PRDM6, OR4F21, FUT5, SLC4A9, RYR3, CCNF, MUC12, SCNN1B, CFD, SERPINE2, LRRC2, LOC112268260, CDHR4, GPR61, PRIMA1, SSPN, ABCG8, SPOCK2, LILRA6, ENTPD8, ODAD3, OCLN, RASL12, ADAMTS19, EPHA5, ROBO2, INS-IGF2, SGSM1, VIPR2, DLG2, AQP7, LOC105378571, KCTD15, GSN, SPTB, SH3GLB2, RAMP3, PLXNA3, TMEM186, MAP4K1, CDH13, LOC105378947, RAB40A, STUM, COL6A6, MYLK3, SCUBE1, FRMD1, PLA2G2D, CHRDL1, ADAMTS5, VSIG2, PLAT, UST, PCDHGA5, PAIP2B, TSPYL6, P2RY14, PBX4, EZH2
Column: DataSheet10.xlsx-Sheet1-Gene_Symbol
Caption: Click here for additional data file

Genes (83): EDN1, SOCS1, NOS2, CXCL10, IL12B, PLXNA4, IL27, IL33, S100A12, LAT, IKBKE, SPP1, CXCL2, IL7R, RELB, ITGB2, CCL5, CXCR3, IL2RG, DEFB1, CXCL12, SPINK5, S100A10, CD8A, CR2, RAC2, HAMP, TNFSF10, CAMP, FPR2, TNFRSF13B, MMP9, PLA2G2A, CCR6, RNASE7, IL18R1, CD1D, NR4A3, IL1B, CXCL9, TNFRSF9, IDO1, ELANE, DUOX2, CCL2, SH2D1A, CTLA4, IRF7, PTPRC, TLR8, RORC, IL33R, NAMPT, TNFSF9, CCR4, IL32, CD22, NFKBIE, TNFRSF18, CCL17, CCR3, SOCS3, LEP, TNFSF11, DEFA1, FGF7, ISG20, CTSB, C3, PTX3, CCR7, PDCD1, ICAM1, MASP1, IL2, S100A9, F2RL1, IL2RB, MMP12, NFATC4, IL6, S100A8, IFNG
Column: DataSheet8.xlsx-Sheet1-genes
Caption: Click here for additional data file

Paper: PMC9619217
